Paper: PMC12885709
Gene lists read by software from the paper's tables and supplementary files (Rummagene). Names were converted to human gene symbols, whatever the organism studied; row order is not kept.

Column: medi-105-e47457-s001.xlsx-GWASCatalog_Removed_SNPs-_S3B-MAPPED_GENE
Genes (7): ADAMTS17, LIN28B, CD79B, PTCH1, LOXL1, SCMH1, HHIP

Column: medi-105-e47457-s001.xlsx-GWASCatalog_Retained_SNPs-_S3D-MAPPED_GENE
Genes (6): CWC27, DOK7, DLG1, WWP2, LAMA2, PLAG1
